Paper: PMC7324789
Gene lists read by software from the paper's tables and supplementary files (Rummagene). Names were converted to human gene symbols, whatever the organism studied; row order is not kept.

Column: fped-08-00310.nxml--Gene
Caption: in the first or second category also show mouse knock-out phenotypes as shown in **Table 1**  The candidate gene panelAXIN1B9D1CC2D2ACHD7DACT1DYNC2H1EFTUD2FANCAFANCBFANCCFANCD2FANCEFANCFFREM2GLI3IFT172MID1MYCNRFX6SALL1SALL4SOX2TBX5WDR35WNT5AZIC3FGF8FOXF1GLI2PTF1APCSK5RARARARBSHHTBX4TRAP1ACVR2BALDH1A2CTNNB1CYP26A1EFNB2FOXC1FOXC2FUZHIF1AHOXD13IFT88ITGAVKIF3ANKX2-1NOGPAX3RIPK4SOX4TBX1WNT3A
Genes (56): ACVR2B, ALDH1A2, AXIN1, B9D1, CC2D2A, CHD7, CTNNB1, CYP26A1, DACT1, DYNC2H1, EFNB2, EFTUD2, FANCA, FANCB, FANCC, FANCD2, FANCE, FANCF, FGF8, FOXC1, FOXC2, FOXF1, FREM2, FUZ, GLI2, GLI3, HIF1A, HOXD13, IFT172, IFT88, ITGAV, KIF3A, MID1, MYCN, NKX2-1, NOG, PAX3, PCSK5, PTF1A, RARA, RARB, RFX6, RIPK4, SALL1, SALL4, SHH, SOX2, SOX4, TBX1, TBX4, TBX5, TRAP1, WDR35, WNT3A, WNT5A, ZIC3
